Paper: PMC13548115
Gene lists read by software from the paper's tables and supplementary files (Rummagene). Names were converted to human gene symbols, whatever the organism studied; row order is not kept.

Column: crc-26-0322_supplementary_table_s2_suppst2.xlsx-Supplementary_Table_S2-Unnamed_2
Genes (5): EGFR, KEAP1, KRAS, STK11, TP53
